Paper: PMC9639302
Source: Rummagene, which extracts columns of genes from supplementary tables. Genes are given as human symbols even where the study used another organism, and not in the table's order.

Column: v1.xml-Table_1-Reported_Gene
Genes (31): TAMM41, MAPK14, COL4A3, STAC, SNCAIP, MBLAC1, GLUL, AFF3, GCKR, GRB2, DDR1, SCN2A, SLITRK3, HPN, BMP7, FTO, MGMT, CDH2, GABRR1, KAZN, APOL1, GLRA3, COLEC11, UMOD, CUBN, FOXP2, PLEKHA7, GNG7, MUC7, ENPP7, PAPLN
